Gene lists read by software from the paper's tables and supplementary files (Rummagene). Names were converted to human gene symbols, whatever the organism studied; row order is not kept.

Genes (5): EEF1AKMT2, PTK2B, ABRAXAS2, LRIF1, STMN4
Column: v1.xml-Table_3-Nearest_Gene

Genes (7): FOXN1, MEGF10, ABRAXAS2, HERC2, CXCR6, MAP4K3, FYCO1
Column: v1.xml-Table_4-Gene

Paper: PMC7120871
